Source: Rummagene, which extracts columns of genes from supplementary tables. Genes are given as human symbols even where the study used another organism, and not in the table's order.

Genes (14): BCL2L11 BDNF CDKN1A CDKN2A HOXD10 KLF4 MAPRE1 NCOR2 PAX6 PIEZO1 PTEN SRSF1 TP53 TRA2B
Column: 12885_2019_5300_MOESM1_ESM.docx-0-Unnamed_0
Caption: TaqMan miRNA assays (Thermo Fisher, USA). A list of 22 experimentally validated targets of miR-**1**  Table S2. List of primers used for qRTPCR of miR-10b target genes. Table S3. Cister cluster prediction for 12 kb interval between miR-10b and HOXD-AS2 genes (predicted cis-element table). Figure S1. A. Cister cluster prediction for 12 kb interval between miR-10b and HOXD-AS2 genes (graph). B-C: qRT-PCR for miR-10b, miR-21 and miR-451a levels in BT-549 cells treated with hormones (B) or free fatty acids (C). (DOCX 27 kb)

Paper: PMC6339293
